Paper: PMC9123275
Gene lists read by software from the paper's tables and supplementary files (Rummagene). Names were converted to human gene symbols, whatever the organism studied; row order is not kept.

Column: main.nxml--Gene_name
Caption: a majority of core ESCRT genes were significantly enriched in the 0.5% brightest cells (**Table 1**)  Enrichment of ESCRT subunits in the 0.5% brightest screened cellsHGSSTAMSTAM2VPS37AVPS37BVPS37CVPS37DTSG101VPS28UBAP1MVB12AMVB12BSNF8VPS25VPS36CHMP2ACHMP2BCHMP3CHMP4ACHMP4BCHMP4CCHMP6CHMP1ACHMP1BCHMP5CHMP7IST1VPS4AVPS4BVTA1PDCP6IP = ALIXPTPN23
Genes (31): CHMP1A CHMP1B CHMP2A CHMP2B CHMP3 CHMP4A CHMP4B CHMP4C CHMP5 CHMP6 CHMP7 HGS IST1 MVB12A MVB12B PTPN23 SNF8 STAM STAM2 TSG101 UBAP1 VPS25 VPS28 VPS36 VPS37A VPS37B VPS37C VPS37D VPS4A VPS4B VTA1
